Gene lists read by software from the paper's tables and supplementary files (Rummagene). Names were converted to human gene symbols, whatever the organism studied; row order is not kept.

Genes (2168): A2M, AARS1, AASDHPPT, ABCA5, ABCB1, ABCB4, ABCB7, ABCC1, ABCC3, ABCF1, ABCG1, ABHD10, ABHD11, ABHD2, ABHD4, ABHD8, ABI1, ABL2, ABTB2, ACAA1, ACAA2, ACAD8, ACADM, ACADVL, ACAT2, ACOX3, ACP5, ACSL1, ACSL5, ACTA2, ACTL6A, ACTR2, ACVR1B, ACVRL1, ACYP2, ADA, ADA2, ADAMTSL4, ADAP2, ADAT1, ADCY3, ADGRB1, ADGRE3, ADH5, ADIPOR1, ADISSP, ADM, ADNP2, ADO, ADORA2A, ADPGK, ADTRP, AEN, AFF4, AGA, AGFG1, AGK, AGL, AGO2, AGPAT1, AGPAT4, AGRN, AHCYL1, AIF1, AK1, AK2, AK4, AKAP1, AKAP13, AKR1B1, AKR1C1, AKR1C2, AKR1C3, AKT3, AKTIP, ALAD, ALAS1, ALCAM, ALDH1A2, ALDH2, ALDH3A2, ALG13, ALG8, ALOX5, ALOX5AP, AMD1, AMDHD2, AMIGO2, AMPD2, AMPD3, AMZ2, ANAPC5, ANGEL1, ANGPTL4, ANKHD1, ANKLE2, ANKMY2, ANKRA2, ANKRD12, ANP32A, ANXA11, ANXA6, ANXA7, AP1G1, AP1S2, AP2B1, AP5Z1, APAF1, APBA3, APEX1, APOBR, APOC1, APOE, APOL1, APOL2, APOL6, APRT, AQP3, AQP9, ARAP3, ARC, ARF3, ARFGAP3, ARHGAP10, ARHGAP12, ARHGAP19, ARHGAP24, ARHGAP25, ARHGAP26, ARHGAP4, ARHGDIB, ARHGEF10L, ARHGEF3, ARHGEF6, ARID1A, ARID3A, ARID5B, ARIH1, ARL5A, ARL6IP4, ARL6IP5, ARMC8, ARMC9, ARMCX1, ARMCX2, ARNT2, ARPC1B, ARPP19, ARRB1, ASAH1, ASAP2, ASB13, ASF1A, ASL, ASNS, ASPH, ASTE1, ASXL1, ATF2, ATF7IP2, ATG12, ATG7, ATM, ATOX1, ATP1B1, ATP1B2, ATP2B1, ATP2C1, ATP5F1A, ATP5MC3, ATP5PB, ATP5PD, ATP6V0C, ATP6V1C1, ATP6V1D, ATP6V1H, ATPAF2, ATR, ATRN, ATXN1, AVL9, AVPI1, AZIN1, B4GALT1, B4GALT5, B4GALT7, BAALC, BAG3, BAIAP2, BANP, BASP1, BATF, BATF3, BAZ2B, BBLN, BCAT1, BCAT2, BCKDHA, BCL11A, BCL2A1, BCL2L1, BCL3, BCL7A, BCR, BET1, BHLHE40, BHLHE41, BICD2, BIN1, BIRC3, BLVRA, BLVRB, BMAL1, BMI1, BMP2K, BMP6, BMPR2, BNIP1, BNIP3, BRAF, BRCC3, BSCL2, BSDC1, BST1, BTG1, BTG2, BTG3, BTK, BYSL, BZW2, C1GALT1C1, C1QTNF1, C1RL, C1orf54, C2CD5, C3, C3orf18, C5orf15, C6orf120, C6orf47, CAAP1, CABIN1, CALHM2, CALM1, CALM2, CALM3, CALML4, CALU, CAMK1, CAMKK2, CAMSAP1, CAMSAP2, CAMTA2, CAPN3, CARD8, CARD9, CARS1, CASP1, CASP2, CASP4, CASP8, CASS4, CBFB, CBLL1, CBX3, CBX6, CCDC28A, CCDC69, CCDC88A, CCDC93, CCL20, CCL23, CCL3, CCL4, CCL7, CCNB1IP1, CCND2, CCND3, CCNF, CCNG2, CCNI, CCPG1, CCR1, CCR2, CCR5, CCR7, CCRL2, CCSER2, CD101, CD163, CD180, CD1A, CD1B, CD1C, CD1D, CD1E, CD200, CD209, CD302, CD33, CD36, CD48, CD53, CD58, CD59, CD83, CD84, CD86, CD9, CD93, CD99, CDC42, CDC42BPA, CDC42EP2, CDC42EP3, CDCP1, CDK13, CDK16, CDK19, CDK5, CDK5RAP3, CDKN1B, CDKN1C, CDKN3, CDS2, CDV3, CEBPA, CEBPD, CELF1, CELF2, CEMIP, CENPU, CEP164, CEP57, CERS6, CERT1, CES2, CETN3, CFLAR, CGRRF1, CH25H, CHAC1, CHCHD7, CHD1L, CHD7, CHD9, CHI3L1, CHIC2, CHMP1A, CHMP2B, CHN2, CHORDC1, CHST11, CHST12, CHST15, CHST6, CHST7, CIAO1, CIDEB, CIITA, CISH, CKAP2, CKB, CKLF, CKS2, CLCF1, CLCN6, CLDND1, CLEC10A, CLEC2D, CLEC4A, CLEC7A, CLIC2, CLIC4, CLINT1, CLN8, CLNS1A, CLSTN1, CLTB, CLU, CNNM4, CNOT7, CNOT9, CNPY3, COASY, COG2, COLGALT2, COMMD3, COQ10B, COQ7, COQ8A, CORO1B, CORO1C, COX17, COX7A2L, CPNE3, CPT2, CRADD, CRAT, CREB1, CREBBP, CREBL2, CREG1, CREM, CRIM1, CRK, CRY2, CRYBG3, CSF1R, CSF2, CSF2RB, CSF3, CSGALNACT2, CSNK1E, CSNK1G3, CSNK2A2, CSRP1, CSRP2, CST3, CST6, CST7, CSTA, CSTB, CSTF1, CSTF2T, CSTPP1, CTBS, CTNNAL1, CTNND1, CTSA, CTSC, CTSH, CTSL, CTSO, CTTN, CUEDC2, CUL4A, CUL5, CXCL1, CXCL2, CXCL3, CXCL5, CXCR2, CYB561, CYB5A, CYB5R1, CYB5R4, CYBB, CYBC1, CYLD, CYP2R1, CYP3A5, CYP51A1, CYP7B1, CYREN, CYRIA, CYTH1, CYTH2, CYTH4, DAP3, DAPK1, DBF4, DBNDD2, DCAF6, DCAF7, DCLRE1C, DCP1A, DCSTAMP, DCTD, DCTN2, DCTN5, DDR1, DDX10, DDX17, DDX42, DEAF1, DECR1, DENND1B, DENND4A, DENND4B, DENND5A, DEPDC5, DERA, DESI1, DEXI, DGKA, DHCR7, DHDDS, DHFR, DHRS3, DHRS9, DHX29, DHX34, DIAPH1, DIAPH2, DICER1, DKC1, DLD, DLGAP4, DMXL2, DNAJA1, DNAJB1, DNAJB4, DNAJB6, DNAJB9, DNAJC10, DNAJC13, DNAJC17, DNAJC3, DNAJC6, DNAJC8, DNMT1, DNPEP, DNTTIP2, DOCK2, DOCK3, DOCK4, DOCK5, DOK1, DOK2, DPM3, DPY19L1, DPY19L4, DPYD, DPYSL2, DPYSL3, DRAM1, DSC2, DSE, DUS1L, DUSP10, DUSP2, DUSP22, DUSP3, DUSP4, DUSP5, DUSP8, DUT, DVL2, DYNC1H1, DYNLL1, DYNLT3, DYRK2, DYRK3, E2F3, EBAG9, EBI3, ECI2, ECPAS, EDEM3, EDN1, EDNRB, EFHD2, EGLN1, EGR3, EHBP1, EHD1, EID1, EIF1, EIF2AK1, EIF2AK3, EIF3A, EIF4EBP1, EIF4G3, EIF5, ELF1, ELK1, ELK3, ELL, ELL2, ELMO1, ELOA, EMC1, EMC3, EMD, EMILIN1, EML4, EMP1, ENC1, ENG, ENOSF1, ENPP2, ENPP4, EOGT, EPAS1, EPHB6, EPHX1, EPRS1, EPS15L1, EPS8, ERCC5, EREG, ERG28, ERI2, ERO1B, ESRRA, ESYT1, ETF1, EVI2A, EVI2B, EVL, EWSR1, EXOSC2, EXOSC4, EXOSC5, EXOSC9, EXT1, EZH1, EZH2, EZR, F11R, F2RL1, F3, FABP3, FABP4, FADD, FADS1, FAH, FAIM, FAM120A, FAM131A, FAM13A, FAM162A, FAM168A, FAM184A, FAM216A, FAM53C, FAM8A1, FANCF, FASTKD4, FBP1, FBXL14, FBXL4, FBXL5, FBXO38, FBXO41, FBXO9, FCER1G, FCER2, FCGR2B, FCGRT, FCHSD2, FCN1, FDFT1, FDPS, FEM1B, FERMT2, FES, FEZ2, FGD2, FGD6, FGF13, FGL2, FHL1, FIBP, FICD, FIG4, FILIP1L, FKBP11, FKBP14, FKBP1A, FKBP1B, FKBP5, FLCN, FLI1, FLNB, FLVCR2, FNBP1, FOS, FOSB, FOSL1, FOXN3, FOXO1, FOXO3, FPR3, FRAT1, FRAT2, FRG1, FRYL, FTO, FUCA1, FUT8, FXN, FXR1, FXYD5, FYB1, FZD1, FZD2, FZD5, FZD7, FZR1, G0S2, G3BP1, G6PD, GAB2, GABARAPL2, GABPB2, GADD45A, GADD45B, GAL, GALE, GALNT1, GALNT11, GALNT6, GAS6, GAS7, GATAD2A, GATD3, GBE1, GCA, GCDH, GCH1, GCKR, GCLC, GCLM, GCSH, GDPD5, GEM, GEMIN6, GFPT1, GFPT2, GGCT, GGCX, GGH, GGT1, GGT5, GGTLC1, GLA, GLCE, GLG1, GLRX3, GLS, GLUD1, GLUL, GLYR1, GM2A, GMFB, GMFG, GMPPB, GMPR2, GMPS, GNAQ, GNAS, GNG11, GNG12, GNPDA1, GOLGA2, GOLGA4, GOLIM4, GOLM1, GORASP2, GOSR2, GOT1, GOT2, GPATCH2L, GPC1, GPR107, GPR137B, GPR183, GPR65, GPRC5A, GPSM3, GPX1, GRK3, GRK6, GRPEL1, GSDME, GSE1, GSN, GSPT2, GSR, GSTK1, GSTZ1, GTF2H1, GTF3A, GTPBP1, GYPC, GZMB, H1-0, H1-2, H2AC6, H2AJ, H2AX, H2BC21, HACD3, HADH, HADHA, HADHB, HAMP, HAUS4, HAUS7, HCFC1, HCFC1R1, HDAC3, HDAC9, HDGFL3, HEATR3, HEBP1, HECTD3, HEG1, HEMK1, HERPUD1, HES1, HEXA, HEY1, HGSNAT, HHEX, HIGD1A, HIVEP1, HIVEP2, HK3, HLA-DMA, HLA-DMB, HLA-DPA1, HLA-DRA, HLA-DRB1, HLA-DRB4, HLA-DRB5, HMBS, HMGA2, HMGB1, HMGB2, HMGB3, HMGCR, HMGCS1, HMGN3, HMOX1, HMOX2, HNMT, HNRNPA2B1, HNRNPA3, HNRNPDL, HOMER1, HOMER3, HOXA1, HPCAL1, HPD, HPS4, HRH1, HSD11B1, HSD17B10, HSD17B11, HSP90B1, HSPA13, HSPA1A, HSPA1B, HSPA2, HSPA6, HSPE1, HSPH1, HTATIP2, HTRA2, HTT, HUS1, HUWE1, IARS1, ICAM3, ICOSLG, IDH1, IDH2, IDI1, IDO1, IFFO1, IFI16, IFI30, IFIT5, IFRD1, IGF2BP2, IGF2BP3, IGF2R, IGFBP7, IGFLR1, IGHMBP2, IGSF3, IGSF6, IKBKE, IKBKG, IKZF1, IKZF5, IL10, IL12B, IL13RA1, IL15, IL15RA, IL17RA, IL19, IL1A, IL1B, IL1R1, IL1R2, IL1RAP, IL23A, IL24, IL27RA, IL2RA, IL36G, IL36RN, IL6, IL6ST, IL7, ILRUN, IMP3, IMPA2, IMPACT, IMPDH1, INF2, INHBA, INPP1, INPP5B, INPP5D, INSIG1, INSIG2, INSM1, INTS13, INTS3, INTS8, IPPK, IQCB1, IQCE, IQSEC1, IRAK3, IRF3, IRF4, IRF8, IRS2, ISCA1, ISG20, ITFG1, ITGAE, ITGAM, ITGAV, ITGAX, ITGB2, ITGB8, ITM2B, ITPK1, ITPR1, ITPR2, ITSN2, IVNS1ABP, JADE1, JADE3, JAK2, JMJD6, KANK1, KANSL1L, KAT8, KATNBL1, KCNK13, KCTD12, KCTD7, KCTD9, KDELR2, KDM4A, KDM5B, KDM7A, KDSR, KEAP1, KHDRBS1, KHDRBS3, KIAA0040, KIAA0513, KIAA0930, KIF13B, KIF22, KLC1, KLF10, KLF3, KLF6, KLF7, KLF9, KLHL12, KLHL21, KLHL22, KLHL24, KMT2A, KPNA1, KPNA2, KPNA4, KPNA6, KPNB1, KRABD4, KRCC1, KYNU, LAIR1, LAMA5, LAMB3, LAMP3, LAMTOR2, LAPTM5, LARS1, LAT, LAT2, LBR, LDAH, LDLR, LDLRAD4, LEPROTL1, LGALS8, LGALS9, LGMN, LGTN, LHFPL6, LIAS, LIF, LILRA1, LILRA2, LILRB1, LILRB2, LIMA1, LIMK1, LIMK2, LIPA, LITAF, LMO4, LOC102724197, LONRF3, LPAR6, LPCAT1, LPCAT4, LPIN1, LPIN2, LPL, LPP, LRCH4, LRIG1, LRP1, LRP12, LRPAP1, LRRC41, LRRC8B, LRRC8D, LRRFIP1, LRRFIP2, LSM4, LSS, LST1, LTA4H, LY75, LYL1, LYN, LYSET, LYST, LYZ, M6PR, MACO1, MAEA, MAF, MAFB, MAFG, MAMLD1, MAN1A1, MAN1A2, MAN1C1, MAN2A1, MAN2A2, MAN2B1, MAN2B2, MANF, MAOA, MAP1LC3B, MAP2K3, MAP3K2, MAP3K20, MAP3K4, MAP3K8, MAP4K4, MAP7D3, MAPK6, MAPK7, MAPKAPK3, MAPRE1, MARCKS, MARK4, MAST3, MAST4, MAT2A, MAX, MBD2, MBD4, MBNL1, MBNL2, MBOAT7, MBTPS1, MCCC1, MCFD2, MCM2, MCM5, MCUR1, MDFIC, MDH2, MED13, MED13L, MED20, MED28, MEGF8, MEP1A, MEPCE, MET, METAP1, METTL17, MFHAS1, MFNG, MGAM, MGAT4A, MGLL, MGST3, MICA, MICAL2, MICALL1, MICU1, MID1IP1, MILR1, MINK1, MINPP1, MIS18BP1, MITF, MKKS, MKNK1, MKRN1, MLF1, MLF2, MLYCD, MMP1, MMP10, MMP12, MMP14, MMP24, MMP9, MNDA, MNMIP1, MNT, MOAP1, MOB3B, MOB4, MPC1, MPC2, MPEG1, MPG, MPPE1, MPV17, MPZL1, MR1, MRC1, MREG, MRM2, MROH7, MRPL16, MRPL19, MRPL3, MRPL34, MRPL57, MRPS14, MRPS35, MSMO1, MSR1, MSRA, MSRB1, MSRB2, MT1E, MT1F, MT1G, MT1H, MT1HL1, MT1M, MT1X, MT2A, MTCH2, MTCP1, MTDH, MTF1, MTF2, MTHFD2L, MTHFS, MTIF2, MTMR1, MTMR11, MTMR4, MTSS1, MTX1, MXD4, MYC, MYCBP, MYCL, MYD88, MYDGF, MYG1, MYL5, MYO1E, MYO1F, N4BP1, NAA10, NAB1, NADK, NAGA, NAIP, NAMPT, NARS1, NAT1, NAV2, NBN, NBPF1, NBPF12, NBPF14, NBR1, NCAM1, NCAPH, NCF4, NCK2, NCKAP1L, NCKIPSD, NCOA1, NCOA3, NCOR1, NCOR2, NCS1, NCSTN, NDC1, NDRG3, NDUFB6, NDUFS7, NDUFS8, NDUFV1, NECAP2, NECTIN2, NEDD4L, NEK1, NEK9, NEMP1, NENF, NEU1, NF2, NFATC2IP, NFATC3, NFE2L3, NFIC, NFKB1, NFKB2, NFKBIB, NFKBIE, NFYA, NFYB, NHP2, NIBAN1, NID1, NINJ1, NKRF, NKX3-1, NLK, NMB, NME1, NMT2, NOL3, NOLC1, NOP16, NOTCH2, NPC1, NPC2, NPEPL1, NPEPPS, NPL, NPLOC4, NPRL2, NQO1, NR2C2, NR2F6, NR3C1, NR4A1, NR4A2, NRAS, NRBF2, NRCAM, NRIP3, NRP2, NSL1, NSMAF, NSUN3, NT5C2, NUAK2, NUBP1, NUCKS1, NUDT1, NUDT13, NUDT3, NUP42, NUP58, NUP98, NVL, NXT2, OAT, OAZ1, ODC1, ODF2, OGA, OGFOD2, OGFRL1, OGT, OLFML2B, OLR1, OPHN1, OPLAH, OPN3, OPTN, ORC5, OS9, OSBP, OSBPL11, OSBPL1A, OSBPL8, OSER1, OSGEP, OSGIN1, OSGIN2, OTUD4, OTULINL, OXLD1, OXR1, OXSR1, P2RX1, P2RX5, P2RY6, P3H1, P4HA2, P4HTM, PABPC4, PAFAH1B1, PAK1, PALLD, PALM2AKAP2, PALS1, PANX1, PAPSS2, PARN, PATZ1, PAX8, PBX2, PCBD1, PCBP2, PCK2, PCM1, PCNX1, PCOLCE2, PCSK5, PCTP, PCYOX1L, PDCD5, PDCD6IP, PDE4B, PDE4DIP, PDHB, PDIA5, PDK4, PDLIM4, PDS5A, PDSS2, PECAM1, PEDS1-UBE2V1, PELO, PELP1, PEX11B, PEX19, PEX7, PF4, PFAS, PFDN1, PFDN4, PFDN5, PFKFB3, PGM3, PGS1, PHACTR1, PHACTR2, PHF1, PHF11, PHF21A, PHGDH, PHKA2, PHLDA1, PHLDA2, PIAS4, PICALM, PID1, PIGA, PIGB, PIGC, PIGP, PIGV, PIK3CB, PIK3CG, PILRA, PIM2, PIP4K2A, PIP4K2B, PIP5K1A, PIR, PISD, PITPNA, PITRM1, PJA1, PKD2, PKNOX1, PKP4, PLA1A, PLA2G4A, PLAC8, PLAGL2, PLAU, PLAUR, PLCB1, PLCB2, PLCL2, PLD1, PLEK, PLEKHB2, PLEKHM1, PLEKHO1, PLEKHO2, PLGRKT, PLIN3, PLK2, PLK3, PLOD1, PLPP3, PLSCR1, PLXNA1, PLXNB2, PLXNC1, PMAIP1, PMS1, PNMA1, PNPO, PNRC1, PNRC2, POGLUT1, POLA1, POLD1, POLG2, POLR1B, POLR2G, POLR3B, POLR3D, PON2, POP5, POU2F1, PPA2, PPARD, PPBP, PPFIA1, PPFIBP1, PPIF, PPIP5K2, PPM1B, PPM1F, PPP1CC, PPP1R17, PPP2R1B, PPP2R5A, PPP3CA, PPP3CC, PPP6R2, PPT1, PRCP, PRDM4, PRDX6, PREPL, PRKAA1, PRKD3, PRKX, PRPF3, PRPS1, PRPS2, PRRC2C, PSAT1, PSD3, PSIP1, PSMA3, PSMA5, PSMB2, PSMB5, PSMB7, PSMB9, PSMC4, PSMD11, PSMD12, PSMD5, PSMD9, PSME3, PSME4, PSPC1, PSPH, PSTPIP2, PTAFR, PTER, PTGER2, PTGER4, PTGS1, PTGS2, PTMA, PTP4A1, PTP4A2, PTPA, PTPN1, PTPN18, PTPN4, PTPN6, PTPRA, PTPRC, PTPRO, PTS, PTTG1, PTX3, PURA, PVR, PXDC1, PYCARD, PYGL, QKI, QPCT, QSOX1, RAB11FIP1, RAB11FIP2, RAB14, RAB1A, RAB21, RAB32, RAB4A, RAB8B, RAB9A, RABEPK, RABGEF1, RABGGTB, RAD51AP1, RAD51C, RAE1, RALA, RANBP3, RANBP6, RANGRF, RAP1A, RAP1GAP, RAP1GDS1, RAP2A, RAP2B, RAPGEF5, RARA, RASA4, RASAL2, RASGRP1, RASL10A, RASSF2, RASSF4, RBFA, RBL2, RBM10, RBM12B, RBM19, RBM41, RBM5, RBM8A, RBPJ, RCBTB2, RCN1, RCN2, RCN3, RDX, RECK, REEP4, REEP5, REL, RELA, RENBP, RERE, REX1BD, RFC2, RFC4, RFTN1, RFX5, RGL2, RGS1, RGS10, RGS12, RGS14, RGS19, RHBDF2, RHCG, RHEB, RHOBTB3, RHOF, RHOH, RHOT1, RIN3, RIOK3, RIOX1, RIPK2, RIPOR1, RIT1, RLF, RMC1, RMI1, RNASE1, RNASE6, RNASET2, RNF113A, RNF115, RNF187, RNF24, RNF41, RNF44, RNF5, RNF7, RNPEP, ROGDI, RPE, RPL15, RPL22, RPN2, RPS20, RPS6KA1, RPS6KA5, RPS6KC1, RRAD, RRAGC, RRAGD, RRAS2, RREB1, RRP1, RRP12, RRP1B, RRS1, RSAD1, RSAD2, RSRC1, RSRP1, RSU1, RTF2, RTN1, RTN2, RTN3, RUNX1, RUSC2, RUVBL1, RWDD3, RXRA, RXYLT1, RYK, S100A10, S100A13, S100A6, SAMD9, SAMHD1, SAMM50, SAP30BP, SAR1A, SARAF, SASH3, SAT1, SAXO6, SBNO1, SC5D, SCAF11, SCAMP1, SCML1, SCN1B, SCN9A, SCNM1, SCP2, SDC2, SEC22B, SEC24A, SEC24D, SEC61G, SEC62, SEH1L, SEL1L, SEMA3C, SEMA4C, SENP5, SENP6, SERPINB7, SERPINB8, SERPINB9, SERPINE1, SERTAD2, SERTAD3, SETD3, SETDB1, SF3B1, SFN, SFPQ, SGK1, SGK3, SGPL1, SGSH, SGSM2, SH3BGRL, SH3BP5, SHMT2, SIGLEC15, SIGLEC7, SIGLEC9, SIGMAR1, SIL1, SIRPA, SKAP2, SKIC8, SKP2, SLA, SLAMF7, SLAMF8, SLC11A1, SLC11A2, SLC12A8, SLC12A9, SLC16A3, SLC16A5, SLC19A1, SLC20A1, SLC22A1, SLC22A5, SLC25A11, SLC25A36, SLC25A37, SLC25A4, SLC25A40, SLC25A51, SLC26A2, SLC26A6, SLC27A3, SLC29A3, SLC2A6, SLC30A1, SLC30A5, SLC35A1, SLC35A3, SLC36A1, SLC37A1, SLC38A10, SLC38A7, SLC39A4, SLC39A8, SLC43A3, SLC46A3, SLC47A1, SLC49A3, SLC6A12, SLC7A1, SLC7A5, SLC7A7, SLC7A8, SLC9D1, SLCO4A1, SLFN12, SLX1B, SMAD1, SMAD5, SMAD7, SMARCA2, SMC2, SMCHD1, SMCO4, SMOX, SMPD1, SMS, SMUG1, SMURF1, SNAPC1, SNCA, SNIP1, SNN, SNTB2, SNUPN, SNX10, SNX16, SNX5, SNX6, SNX9, SOAT1, SOBP, SOCS6, SOD1, SOD2, SON, SORD, SORT1, SOS1, SOX13, SOX4, SPAG5, SPAG9, SPART, SPATS2, SPG11, SPIN1, SPINK1, SPINT1, SPINT2, SPP1, SPR, SPTLC2, SQLE, SQSTM1, SRD5A1, SREBF2, SREK1IP1, SRGAP2, SRPK1, SRSF7, SSB, SSH1, SSPN, SSR4, ST3GAL1, ST3GAL4, ST3GAL5, ST3GAL6, ST6GALNAC2, ST6GALNAC4, STAB1, STAC, STAG1, STARD7, STAT4, STAT5A, STK10, STK17A, STK17B, STK24, STK3, STK38L, STOM, STRADA, STRN3, STX2, STX3, STX6, STXBP1, SULT1A1, SULT1A3, SUPT4H1, SURF1, SWAP70, SYK, SYNCRIP, SYNJ2, SYNJ2BP, SYT11, TACSTD2, TAF10, TAF9, TAGLN2, TAL1, TANK, TAP1, TAPBPL, TARBP1, TARS1, TARS2, TASL, TASOR, TATDN2, TAX1BP3, TBC1D13, TBC1D15, TBC1D16, TBC1D19, TBC1D2, TBC1D2B, TBC1D5, TBC1D9, TBCA, TBCCD1, TBK1, TBL1X, TBL2, TCEA2, TCEAL1, TCEAL9, TCF7L2, TCHH, TCP1, TCP11L1, TCTN3, TDG, TDP2, TDRD7, TECR, TESK1, TEX10, TEX14, TEX264, TEX30, TFAM, TFDP1, TFEB, TFG, TFIP11, TFPI, TFPI2, TFPT, TFRC, TGFA, TGFBI, TGFBR2, TGM2, TGOLN2, THADA, THAP10, THAP11, THAP4, THBD, THEMIS2, THOC1, THYN1, TIAM1, TICAM1, TIE1, TIGAR, TIMM10B, TIMM50, TIMP3, TJP2, TK2, TKT, TLE1, TLE3, TLE4, TLK2, TLR1, TLR2, TLR4, TLR5, TM4SF1, TM6SF1, TM7SF3, TMC6, TMCO6, TMED3, TMEFF1, TMEM134, TMEM135, TMEM158, TMEM164, TMEM176A, TMEM176B, TMEM185B, TMEM243, TMEM255A, TMEM259, TMEM260, TMEM38B, TMEM39A, TMEM39B, TMEM41B, TMEM53, TMEM80, TMEM97, TMEM9B, TMOD1, TMPO, TMT1A, TMX4, TNF, TNFAIP1, TNFAIP2, TNFAIP3, TNFAIP6, TNFAIP8, TNFRSF1A, TNFRSF1B, TNFRSF21, TNFRSF4, TNFRSF9, TNFSF12, TNFSF13, TNFSF15, TNFSF9, TNIP1, TNIP2, TNIP3, TNPO1, TNPO2, TNS1, TOPBP1, TOR1A, TOR1AIP1, TOR3A, TOX4, TP53, TP53BP2, TPBG, TPCN1, TPK1, TPMT, TPP1, TPP2, TPR, TRAF1, TRAF2, TRAF3IP2, TRAF4, TRAK1, TRAM2, TRAPPC11, TRAPPC12, TRIB2, TRIM16, TRIM2, TRIM23, TRIM33, TRIM34, TRIM36, TRIM38, TRIM8, TRIO, TRIP10, TRIP11, TRIP4, TRIT1, TRNAU1AP, TRPM2, TRPS1, TSC22D2, TSC22D3, TSEN2, TSPAN3, TSPYL2, TSPYL5, TST, TTC13, TTC3, TTC4, TTI1, TUBB2A, TUBB4B, TUFT1, TULP3, TWF2, TXN2, TXNDC5, TXNIP, TXNL1, TYK2, TYROBP, UAP1L1, UBA5, UBAC1, UBE2A, UBE2B, UBE2D4, UBE2E3, UBE2G2, UBE2H, UBE2W, UBE4B, UBL3, UBN1, UBR4, UBR5, UBXN7, UCHL1, UCHL5, UCK2, UFL1, UGCG, UGP2, ULK2, UMPS, UNC93B1, UNKL, UROS, USE1, USP1, USP12, USP21, USP25, USP3, UTRN, UVRAG, UXT, VAC14, VAMP2, VAMP8, VASH1, VCAN, VCL, VCP, VDR, VEGFA, VENTX, VGLL4, VPS13B, VPS26C, VPS45, VPS52, VPS54, VPS9D1, VRK3, VWA8, WAPL, WAS, WASHC2A, WASHC2C, WASL, WDR12, WDR47, WDR77, WFS1, WIPF2, WIPI1, WTAP, WWC3, XPC, XPO6, XPO7, XPOT, XYLT1, XYLT2, YARS1, YIPF1, YIPF6, YKT6, YRDC, ZBTB10, ZBTB14, ZBTB17, ZBTB43, ZBTB48, ZC3H12A, ZC3H15, ZC3H3, ZC3HAV1, ZCCHC14, ZDHHC3, ZEB1, ZER1, ZFP36L2, ZFYVE16, ZHX2, ZMYM5, ZMYND8, ZNF106, ZNF124, ZNF184, ZNF202, ZNF22, ZNF224, ZNF227, ZNF23, ZNF248, ZNF268, ZNF277, ZNF281, ZNF345, ZNF365, ZNF432, ZNF45, ZNF516, ZNF518A, ZNF532, ZNF573, ZNF589, ZNF593, ZNF623, ZNF629, ZNF652, ZNF710, ZSCAN5A, ZSWIM8
Column: NIHMS440812-supplement-3.xlsx-LZ2_p1fch1_5Cell_populationHKLM-Unnamed_1
Caption: et al., 2010. These TLR2-activated monocytes produced IL-23p40, IL-1β, IL-6, and TNF (n=3, Figure **S6**)

Genes (1735): A2M, AAMDC, AAMP, AARS1, AASDHPPT, ABCA5, ABCB1, ABCB4, ABCC3, ABCG1, ABHD10, ABHD11, ABHD2, ABTB2, ACAA1, ACAA2, ACADVL, ACD, ACO1, ACOX3, ACP5, ACSL1, ACSL5, ACTR2, ACYP2, ADA, ADA2, ADAM19, ADAM8, ADAMTSL4, ADAP1, ADCK2, ADGRE3, ADM, ADO, ADORA2A, ADPGK, AEN, AFF1, AGFG1, AGK, AGL, AGO2, AGO4, AGPAT1, AGPAT4, AGPAT5, AGRN, AHCYL1, AIF1, AIMP2, AK1, AK2, AK4, AKAP1, AKR1B1, AKR1C2, AKR1C3, AKT3, AKTIP, ALAD, ALCAM, ALDH1A2, ALG8, ALOX15B, ALOX5AP, AMDHD2, AMIGO2, AMPD2, AMPD3, ANAPC5, ANGEL1, ANGPTL4, ANKHD1, ANKLE2, ANKRD12, ANKRD27, ANKRD49, ANP32A, ANXA11, ANXA7, AP1S2, AP2S1, AP3B1, APBA3, APEX1, APH1B, APOBR, APOC1, APOE, AQP3, ARF3, ARHGAP12, ARHGAP15, ARHGAP24, ARHGAP26, ARHGAP4, ARHGDIB, ARID5B, ARIH1, ARL4A, ARL6IP4, ARL6IP5, ARMC9, ARMCX1, ARMCX2, ARPC1B, ARPP19, ASAH1, ASAP2, ASB13, ASF1A, ASL, ASNS, ASPH, ASRGL1, ATF2, ATG12, ATM, ATOX1, ATP13A1, ATP1B1, ATP1B2, ATP2B1, ATP2C1, ATP5MC2, ATP6V0C, ATP6V1C1, ATP6V1D, ATP6V1H, ATPAF2, ATR, ATRN, ATRX, AURKA, AVEN, AVL9, AVPI1, AZIN1, B3GALT4, B4GALT1, B4GALT5, B4GALT7, BABAM2, BAIAP2, BANP, BASP1, BATF, BAZ2B, BBLN, BCAT1, BCKDHA, BCL11A, BCL2A1, BCL2L1, BCL2L2, BCL7A, BCL7B, BCLAF1, BCOR, BET1, BHLHE41, BICD2, BIN2, BLTP2, BLVRB, BMAL1, BMAL2, BMP6, BMPR2, BNIP1, BRAF, BRCC3, BRPF1, BST1, BTG1, BTG2, BTG3, BTK, BTN2A1, BYSL, C1GALT1C1, C1QTNF1, C1RL, C1orf54, C3, C3AR1, C5orf15, C8orf33, CA12, CABIN1, CALHM2, CALM3, CALU, CAMK1, CAMK1G, CAMKK2, CAMSAP1, CAMSAP2, CANT1, CAPG, CAPN3, CARD9, CASK, CASP1, CASP2, CASP4, CASP8, CASP9, CASS4, CAST, CBX6, CCDC88A, CCDC93, CCL18, CCL2, CCL20, CCL3, CCL4, CCL5, CCL7, CCNA1, CCNB1IP1, CCND2, CCND3, CCNI, CCPG1, CCR1, CCR2, CCR7, CCRL2, CCSER2, CD101, CD163, CD180, CD1A, CD1B, CD1C, CD1D, CD1E, CD200, CD209, CD22, CD302, CD33, CD36, CD48, CD52, CD55, CD58, CD59, CD83, CD84, CD86, CD9, CD93, CD99, CDC42, CDC42EP2, CDC42EP3, CDCA4, CDK10, CDK19, CDK5, CDK5RAP3, CDKN1C, CDKN3, CDV3, CEBPA, CEBPD, CELF1, CELF2, CEMIP, CENPU, CEP135, CEP164, CEP57, CERS6, CES2, CFLAR, CGRRF1, CH25H, CHAC1, CHD1L, CHD4, CHD7, CHD9, CHI3L1, CHIC2, CHMP1A, CHORDC1, CHST12, CHST15, CHST6, CHST7, CIAO1, CIRBP, CISH, CKAP2, CKAP4, CKB, CKLF, CKS2, CLCN6, CLEC10A, CLEC2D, CLEC4A, CLEC7A, CLIC2, CLIC4, CLINT1, CLN8, CLNS1A, CLPX, CNN2, CNNM4, CNOT2, CNOT9, COMT, COPB2, COQ10B, COQ8A, CORO1C, COX17, COX7A2L, CPD, CPNE3, CPSF1, CPT2, CRADD, CRAT, CRIM1, CRYBG3, CSF1R, CSF2, CSF3, CSNK1E, CSNK1G2, CSNK2A2, CST3, CST7, CSTF1, CSTF2T, CTNNAL1, CTNND1, CTSL, CUL5, CUL7, CXCL1, CXCL2, CXCL3, CXCL5, CXCR2, CXXC1, CYB561, CYB5A, CYB5R3, CYBC1, CYLD, CYP20A1, CYP27A1, CYP2R1, CYP3A5, CYP7B1, CYRIA, CYTH1, CYTH2, CYTH4, DAD1, DAGLA, DAPK1, DBI, DBR1, DCAF7, DCLRE1C, DCP1A, DCSTAMP, DCTN5, DDR1, DDX17, DDX42, DEAF1, DECR1, DENND10, DENND3, DENND4B, DENND5A, DEPDC5, DERA, DERL2, DESI1, DGKA, DHDDS, DHFR, DHRS3, DHRS7, DHRS9, DHX29, DHX9, DIAPH1, DIAPH2, DICER1, DIMT1, DKC1, DLD, DMXL2, DNAJA3, DNAJB1, DNAJB4, DNAJB5, DNAJB6, DNAJB9, DNAJC10, DNAJC3, DNAJC6, DNAJC8, DNMT1, DNTTIP2, DOCK3, DOCK4, DOCK5, DOK1, DOK2, DPP4, DPYD, DPYSL2, DPYSL3, DRAM1, DSC2, DSE, DSTN, DUS1L, DUSP1, DUSP10, DUSP3, DUSP4, DUSP5, DUSP8, DUT, DVL2, DYNLL1, DYNLT1, DYNLT3, DYRK2, DYRK3, DYSF, E2F3, EBAG9, EBI3, ECE1, EDN1, EFNA4, EGR1, EGR3, EHD1, EID1, EIF3B, EIF4B, EIF4EBP1, EIF4G1, EIF4G3, ELF1, ELL, ELL2, ELMO1, ELOA, EML4, ENC1, ENDOD1, ENG, ENOPH1, ENOSF1, ENPP2, ENPP4, ENTPD7, EOGT, EPAS1, EPHB6, EPRS1, ERCC5, EREG, ESRRA, ETHE1, EVI2A, EVI2B, EVL, EWSR1, EXOSC2, EXOSC9, EXT1, EZH2, EZR, F11R, F2RL1, F3, FABP4, FABP5, FAH, FAIM, FAM110B, FAM114A1, FAM120A, FAM131A, FAM13A, FAM168A, FAM184A, FAM216A, FASTKD4, FBL, FBP1, FBXO38, FBXO41, FBXO9, FCER1G, FCER2, FCGR2A, FCGR2B, FCGRT, FCN1, FERMT2, FERRY3, FES, FEZ1, FEZ2, FGD2, FGD6, FGF13, FGF2, FGGY, FGL2, FHL1, FILIP1L, FLNB, FLOT1, FLVCR2, FNBP1, FOS, FOSL1, FOXN3, FPR3, FRAT1, FRAT2, FRG1, FUT4, FXR1, FXYD5, FZD2, FZD5, G0S2, G3BP1, G6PD, GAB2, GABARAPL2, GADD45A, GADD45B, GAL, GALE, GALNT1, GALNT11, GALNT6, GARRE1, GAS6, GATD3, GBE1, GCA, GCDH, GCH1, GCKR, GCLM, GCSH, GDF15, GEM, GET1, GFOD2, GFPT1, GFPT2, GFUS, GGA3, GGCX, GGH, GGT1, GGT5, GGTLC1, GK, GLG1, GLIPR1, GLRX3, GLS, GLUD1, GLUL, GM2A, GMFB, GMFG, GMPR2, GNA15, GNG11, GNG12, GNL3L, GNPDA1, GOLIM4, GOT1, GOT2, GPI, GPR137B, GPR183, GPX1, GPX3, GRAMD1B, GRK3, GRK6, GRPEL1, GSDME, GSN, GSPT2, GSS, GSTK1, GSTZ1, GTF2E1, GTF2I, GTF3A, GYPC, GZMB, H1-2, HACD3, HADH, HADHA, HAGH, HAMP, HAUS4, HAUS7, HDAC3, HDAC9, HEBP1, HECTD3, HEG1, HEMK1, HES1, HEXA, HEY1, HHEX, HIC2, HIF1A, HIGD1A, HIPK1, HIVEP1, HIVEP2, HK2, HK3, HLA-DMA, HLA-DMB, HLA-DPA1, HLA-DRA, HLA-DRB1, HLA-DRB4, HLA-DRB5, HMBS, HMG20B, HMGA2, HMGB1, HMGB2, HMGB3, HMGN3, HMGXB4, HMOX2, HNMT, HNRNPA2B1, HNRNPA3, HNRNPDL, HNRNPH1, HNRNPR, HOMER1, HOXA7, HPCAL1, HPN, HPS4, HRH1, HSD11B1, HSD17B11, HSP90B1, HSPA1A, HSPA1B, HTRA2, HTT, HUS1, HUWE1, ICAM1, IDH1, IDH2, IDI1, IDO1, IER5, IFFO1, IFI16, IFI30, IFIT5, IFT88, IGF2BP2, IGF2BP3, IGFBP3, IGFBP7, IGFLR1, IGSF3, IGSF6, IKZF1, IL10, IL12B, IL13RA1, IL15, IL15RA, IL17RA, IL18R1, IL19, IL1A, IL1B, IL1R1, IL1R2, IL1RAP, IL24, IL27RA, IL2RA, IL36G, IL36RN, IL6, IL6ST, IL7, ILF3, ILRUN, IMPA1, INHBA, INPP5D, INSIG2, INSM1, INTS3, IPO7, IPPK, IQCB1, IQSEC1, IRAK3, IRF3, IRF4, IRS2, ISCA1, ISG20, ITGAE, ITGAM, ITGAV, ITGB2, ITGB3, ITGB8, ITM2B, ITPK1, ITPR1, ITSN2, JADE3, JAK1, JMJD6, JOSD1, KANK1, KBTBD4, KCNA3, KCNK13, KCTD7, KCTD9, KDELR2, KDM2A, KDSR, KHDRBS1, KIAA0040, KIAA0513, KIAA0753, KIAA0930, KIF13B, KIF22, KLC1, KLF6, KLF9, KLHL12, KLHL21, KLHL22, KLHL7, KPNA4, KPNA6, KPNB1, KRABD4, KRT7, KYNU, L1CAM, LAMB3, LAMP3, LARS1, LAT, LAT2, LDAH, LDLR, LEPROTL1, LGALS8, LGALS9, LGTN, LHFPL6, LIAS, LIF, LILRA1, LILRA2, LILRB1, LIMK2, LIPA, LITAF, LOC102724197, LONRF3, LPAR6, LPIN2, LRCH4, LRIG1, LRIG2, LRP1, LRP12, LRP8, LRPAP1, LRRFIP1, LSM12, LSP1, LSS, LST1, LTA4H, LY75, LYN, LYRM4, LYSET, LYZ, M6PR, MACROH2A1, MAFB, MAFG, MAMLD1, MAN1A1, MAN1C1, MAN2A1, MAN2A2, MAN2B1, MAN2B2, MANF, MAOA, MAP2K3, MAP3K14, MAP3K2, MAP3K20, MAP3K3, MAP3K4, MAP3K8, MAP4, MAP4K4, MAP4K5, MAP7, MAP7D3, MAPK6, MAPK7, MAPKAPK3, MARCKS, MARF1, MARK4, MAST4, MAT2A, MAX, MBD2, MBD3, MBD4, MBNL1, MBNL2, MBTPS1, MCCC1, MCFD2, MCM2, MCM5, MCM7, MCUB, MCUR1, MDFIC, MDH2, ME1, MECP2, MED1, MED20, MED28, MED8, MEGF8, MET, METTL3, MFHAS1, MFSD12, MGAM, MGAT4A, MGLL, MGST3, MICA, MICAL2, MICALL1, MICALL2, MICB, MICU1, MILR1, MIS18BP1, MITF, MKKS, MKNK1, MLEC, MLX, MLYCD, MME, MMP1, MMP10, MMP12, MMP14, MMP9, MNDA, MOAP1, MOB3B, MOB4, MPC2, MPEG1, MPHOSPH10, MPRIP, MPV17, MPZL1, MRC1, MREG, MRM2, MRPL16, MRPL3, MRPL4, MRPL52, MRPS16, MRPS18A, MRPS35, MSMO1, MSRB1, MT1E, MT1F, MT1G, MT1H, MT1HL1, MT1M, MT1X, MT2A, MTCH2, MTF1, MTF2, MTHFD2L, MTHFS, MTIF2, MTMR1, MTMR11, MTMR2, MTMR4, MTRF1, MTSS1, MYBBP1A, MYC, MYCBP, MYCL, MYG1, MYH10, MYL5, MYO1E, MYO1F, NAA10, NAB1, NADK, NADSYN1, NAGA, NAMPT, NARS1, NAT1, NBN, NBPF12, NCAM1, NCAPH, NCK2, NCKAP1L, NCKIPSD, NCLN, NCOA3, NCSTN, NDC1, NDRG1, NDUFV1, NEDD4, NEDD4L, NEK9, NELFCD, NENF, NFATC3, NFE2L3, NFIC, NFKB1, NFKB2, NFKBIE, NHP2, NID1, NINJ1, NINJ2, NISCH, NKTR, NKX3-1, NLK, NMB, NOL3, NOLC1, NOTCH2, NPAT, NPC1, NPEPPS, NPL, NPRL2, NQO1, NR3C1, NR4A2, NRIP3, NRP2, NSL1, NSMAF, NSUN3, NT5E, NTAN1, NUBP1, NUCKS1, NUDT1, NUDT13, NUDT3, NUP58, NVL, NXT2, OAT, OAZ1, OAZ2, ODC1, OGFOD2, OGFRL1, OGT, OLFML2B, OLIG2, OPA3, OPHN1, OPLAH, OPTN, ORAI2, OS9, OSBP, OSBPL1A, OSBPL8, OSER1, OSGEP, OSGIN2, OSTM1, OTUD4, OXR1, OXSR1, P2RX1, P2RX5, P2RY6, P3H1, P4HA2, P4HTM, PAFAH1B1, PAFAH2, PAK1, PALLD, PALM2AKAP2, PANX1, PAPSS2, PARVB, PAX8, PBX2, PBX3, PCBD1, PCBP2, PCIF1, PCK2, PCM1, PCMT1, PCOLCE2, PCSK5, PCTP, PDCD4, PDCD5, PDE4B, PDE4DIP, PDGFB, PDHB, PDIA5, PDK4, PDLIM4, PDLIM7, PDS5A, PDSS1, PECAM1, PELO, PEX14, PEX19, PFAS, PFDN4, PFDN5, PFKFB3, PFKL, PGM3, PHACTR1, PHACTR2, PHF1, PHF11, PHF20, PHF21A, PHGDH, PHKA2, PHLDA1, PHLDA2, PHTF1, PHYH, PIAS1, PICALM, PID1, PIGA, PIGB, PIGV, PIK3CB, PIK3CG, PILRA, PIP4K2A, PIP4K2C, PIR, PISD, PITPNA, PITPNC1, PITPNM1, PKIG, PKNOX1, PKP4, PLA2G4A, PLAC8, PLAGL2, PLAU, PLAUR, PLCB1, PLCB2, PLD1, PLEK, PLEKHF2, PLEKHO1, PLEKHO2, PLGRKT, PLOD1, PLPP1, PLPP3, PLXNB2, PLXNC1, PMAIP1, PMS1, PNMA1, PNRC1, POGLUT1, POLA1, POLD1, POLG2, POLR2J2, PON2, POP5, PPA2, PPARD, PPBP, PPFIA1, PPFIBP1, PPIF, PPIL2, PPIP5K2, PPP1CC, PPP1R17, PPP1R26, PPP2R1B, PPP3CA, PPP3CC, PPRC1, PQBP1, PRCP, PRDM4, PRDX6, PREP, PRKAA1, PRKCI, PRKX, PRMT5, PRPF3, PRPS1, PRR16, PSAT1, PSD3, PSIP1, PSMA5, PSMB2, PSMB5, PSMB7, PSMC3IP, PSMD12, PSMD4, PSMD9, PSME3, PSPH, PTER, PTGER4, PTGS1, PTGS2, PTMA, PTP4A1, PTP4A2, PTPN4, PTPN6, PTPRC, PTPRO, PTS, PTX3, PUS1, PXDC1, PYCARD, QDPR, QPCT, QTMAN, RAB11FIP1, RAB11FIP2, RAB14, RAB1A, RAB21, RAB27A, RAB29, RAB32, RAB8B, RABEPK, RABGEF1, RABGGTB, RAI14, RALA, RANBP2, RANBP6, RANBP9, RANGRF, RAP2A, RAP2C, RAPGEF5, RARA, RASA4, RASAL2, RASGRP1, RASL10A, RASSF2, RASSF4, RBCK1, RBFA, RBL2, RBM12B, RBM19, RBM25, RBM26, RBM41, RBM8A, RBMS1, RBPJ, RCBTB2, RCC1L, RCN3, RCOR1, RDX, REEP5, RENBP, RFTN1, RGS1, RGS10, RGS14, RGS16, RGS2, RHBDF2, RHOBTB3, RHOF, RHOH, RIN3, RIOX1, RIPK2, RIPOR1, RIT1, RMC1, RMI1, RNASE1, RNASE6, RNASET2, RNF113A, RNF13, RNF14, RNF24, RNF41, RNF44, RNPEP, RPL15, RPN2, RPP25, RPS20, RPS6KA1, RPS6KA5, RPS6KC1, RRAGC, RRAGD, RRP12, RRP8, RRS1, RSAD2, RSRC1, RSRP1, RTN1, RTN2, RTN3, RUFY3, RUNX1, RUSC2, RUVBL1, RXRA, S100A13, S100A9, SAMD9, SAMHD1, SAP30BP, SAR1A, SASH1, SAV1, SBNO2, SCAF11, SCAMP1, SCML1, SCN1B, SCN9A, SCNM1, SCP2, SEC22B, SEC24A, SEC61G, SEMA3C, SEMA4C, SENP5, SERBP1, SERPINB1, SERPINB6, SERPINB7, SERPINB8, SERPINB9, SERPINE2, SERTAD3, SETD3, SETDB1, SF3B1, SFN, SGK1, SGK3, SGMS1, SGPL1, SH3BGRL, SH3BGRL3, SH3BP5, SH3GLB1, SH3TC1, SHMT2, SHQ1, SIGLEC15, SIGLEC7, SIPA1L1, SKAP2, SLAMF1, SLAMF7, SLAMF8, SLC11A1, SLC11A2, SLC12A8, SLC12A9, SLC16A3, SLC16A7, SLC19A1, SLC22A4, SLC22A5, SLC24A3, SLC25A13, SLC25A36, SLC25A37, SLC25A51, SLC26A6, SLC27A3, SLC29A3, SLC30A1, SLC30A5, SLC35A3, SLC35D2, SLC36A1, SLC37A1, SLC38A2, SLC38A6, SLC38A7, SLC39A8, SLC39A9, SLC43A3, SLC47A1, SLC7A5, SLC7A7, SLC7A8, SLCO4A1, SLIRP, SLX1B, SMAD1, SMAD5, SMARCA2, SMARCC1, SMCHD1, SMCO4, SMG1, SMOX, SMPD1, SMPDL3A, SMS, SMURF1, SNAP29, SNCA, SNN, SNRNP27, SNX10, SNX11, SNX16, SNX5, SOBP, SOCS6, SOD1, SOD2, SON, SORD, SORT1, SOS1, SOS2, SOX4, SOX5, SPAG9, SPARC, SPATS2, SPEN, SPG21, SPIN1, SPINK1, SPINT1, SPOP, SPTLC2, SQLE, SQOR, SRD5A1, SREK1IP1, SRGAP2, SRPK1, SRRM1, SRRM2, SRSF7, SS18, SSB, SSH1, SSPN, SSR4, ST3GAL1, ST3GAL4, ST6GAL1, ST6GALNAC2, STAB1, STAC, STAG1, STARD5, STARD7, STAT3, STAT4, STIM1, STK17A, STK17B, STK3, STK38L, STK4, STOM, STRADA, STRN3, STX10, STX1A, STX2, STX3, STXBP1, SUCO, SULT1A1, SULT1A3, SUN2, SUPT16H, SWAP70, SYK, SYNCRIP, SYNJ2, SYNJ2BP, SYPL1, SYT17, TACSTD2, TAL1, TAP1, TAPBPL, TARBP2, TARP, TARS2, TASL, TAX1BP3, TBC1D13, TBC1D15, TBC1D2, TBC1D5, TBC1D9, TBCA, TBCB, TBK1, TBL1X, TCEAL9, TCERG1, TCF25, TCHH, TCP11L1, TCTN3, TDP2, TDRD7, TECR, TENT5A, TESK1, TEX264, TEX30, TFAM, TFDP1, TFEB, TFPI, TFPI2, TGFBI, TGFBR2, TGOLN2, THADA, THAP1, THBD, THEMIS2, THOC1, THOC2, THOC6, TIAM1, TICAM1, TIE1, TIMM50, TJP2, TK2, TLE1, TLE4, TLR1, TLR2, TLR5, TLR8, TM4SF1, TM6SF1, TM7SF3, TM9SF4, TMBIM6, TMED3, TMEFF1, TMEM106C, TMEM134, TMEM135, TMEM158, TMEM164, TMEM176A, TMEM185B, TMEM243, TMEM255A, TMEM259, TMEM260, TMEM38B, TMEM39A, TMEM39B, TMEM53, TMEM80, TMOD1, TMPO, TMX4, TNF, TNFAIP1, TNFAIP3, TNFAIP6, TNFRSF10B, TNFRSF1B, TNFRSF21, TNFRSF4, TNFSF15, TNFSF9, TNIK, TNIP2, TNIP3, TNS1, TNS3, TOP1, TP53, TP53BP2, TPGS2, TPI1, TPM1, TPMT, TPP1, TPR, TPST1, TRAF1, TRAF3IP2, TRAPPC3, TRIB1, TRIB2, TRIB3, TRIM33, TRIM34, TRIM36, TRIM38, TRIO, TRIP4, TRIT1, TRMT1, TRNAU1AP, TRPM2, TRPS1, TSC22D2, TSEN2, TSEN34, TSPAN3, TST, TTC3, TTF2, TTI1, TUBB2A, TUBGCP3, TULP3, TWF2, TXN, TXN2, TXNDC9, TXNIP, TYK2, TYROBP, UAP1, UAP1L1, UBAC1, UBE2A, UBE2B, UBE2G2, UBE2H, UBE3B, UBR4, UGCG, ULK2, UMPS, UNC93B1, UPB1, UROS, USP1, USP10, USP12, USP21, USP3, USP33, USP39, USP8, UXT, VAC14, VAMP8, VASH1, VCL, VENTX, VOPP1, VPS26C, VPS45, VPS9D1, WASHC2A, WASHC2C, WASHC5, WASL, WDR46, WDR47, WDR74, WHR1, WIPI1, WTAP, WWC3, XCL1, XCL2, XPO6, XPO7, XPOT, YIPF6, YRDC, ZBTB10, ZBTB14, ZBTB22, ZBTB43, ZBTB48, ZC3H12A, ZC3H15, ZCCHC14, ZCCHC2, ZDHHC17, ZDHHC3, ZEB1, ZER1, ZFP36L2, ZFYVE16, ZHX2, ZMYM2, ZMYM5, ZMYM6, ZMYND8, ZNF124, ZNF136, ZNF175, ZNF184, ZNF202, ZNF227, ZNF263, ZNF277, ZNF281, ZNF345, ZNF516, ZNF518A, ZNF532, ZNF573, ZNF593, ZNF629, ZNF688, ZNF701, ZNF710, ZSCAN9, ZYX
Column: NIHMS440812-supplement-2.xlsx-LZ2_p1fch1_5Cell_populationPNGD-Unnamed_1
Caption: compared to paired untreated monocytes. DEGs for each comparison were those with FCH>1.5, FDR<0.01 (**Table S5**)

Paper: PMC3697914
